Paper: PMC5010078
Source: Rummagene, which extracts columns of genes from supplementary tables. Genes are given as human symbols even where the study used another organism, and not in the table's order.

Column: cia-11-1159.nxml--Gene
Caption: **Table 2**  Transcription factors (16)PRDX4GCLMDUSP1FTH1HMOX1SQSTM1FOXM1GCLCSIRT2TXNRD2PRDX3PRDX5TXNGPX1TXNRD1PRDX1GSTP1
Genes (17): GCLC, DUSP1, PRDX1, SIRT2, TXN, GSTP1, TXNRD1, FTH1, SQSTM1, PRDX5, GCLM, PRDX3, GPX1, HMOX1, PRDX4, FOXM1, TXNRD2
